Paper: PMC9803957
Gene lists read by software from the paper's tables and supplementary files (Rummagene). Names were converted to human gene symbols, whatever the organism studied; row order is not kept.

Column: main.nxml--Gene
Caption: The sequences of the primers used in the experiment are shown in **Table 1**  The primers used in the experimentβ-actinIFN γIL-2IL-6IL-8IL-17TLR2TLR4TLR5TLR7TLR21HSP27HSP40HSP60HSP70HSP90HSP110
Genes (9): HSPA1A HSPD1 IL17A IL2 IL6 TLR2 TLR4 TLR5 TLR7
